Paper: PMC12773759 (part 3 of 3)
Gene lists read by software from the paper's tables and supplementary files (Rummagene). Names were converted to human gene symbols, whatever the organism studied; row order is not kept.

Column: pnas.2524899122.sd02.xlsx-ABP_Pulldown_MS_TNFa_Filtered-Gene
Genes (1883): EEF1D, HSPE1, CPSF4, RSRC1, FUBP1, EIF3F, GTF2F2, ADAR, NOP58, PAXBP1, TOP3B, ANXA2, GUF1, ELP3, UPF2, RNF25, HNRNPD, PRPF6, UCHL3, MTHFR, AFDN, MRPL14, USP7, TUBA4B, KRT1, GID4, ZNF146, ETF1, NUP160, HERC2, ANKIB1, UTP18, NMT1, UHRF2, UBR4, ALKBH2, RRP7A, PIH1D1, PSMD11, FTH1, HNRNPAB, STAU1, PPIL2, RPS10, NIPSNAP1, RPS28, CENPH, PSMB6, EEFSEC, CPNE4, GTPBP1, MTREX, PSMD2, KHDRBS1, UBAP2L, RDX, UBR1, RABGEF1, PABPC4, RIOK3, ATP5F1A, WDR12, CAPN1, BACC1, EIF2S1, KHSRP, SARNP, NOSIP, PDK3, LRRC47, MAGED1, DHX37, FAM32A, NDUFAF3, TP53, KRAS, CMSS1, DENR, CAND1, COA3, BYSL, RPL29, UGGT1, TKT, GPATCH8, NPFFR2, HP1BP3, AMZ2, SMNDC1, ALDH18A1, RPS2, HSPH1, MIOS, PRPF38A, TPI1, PPP2R1A, HADHB, RBM22, DDX24, MBNL1, MIB2, DHX16, PHF8, SF3A2, GTF2E2, ERH, CKAP2, PSMA3, EAPP, H4C16, COPE, HSPD1, NSA2, PSME3, RPP14, RNF185, CLP1, DDX23, RPL18, SRFBP1, DTX2, RBM34, H3-7, TIMM8B, WDR5, JAK1, MOGS, METTL17, MRPS15, BUD13, RPS15A, SLC25A22, GNL3L, RNF115, RPS19BP1, DDX51, CCNL2, N4BP1, SQOR, FBRS, RNF2, RCC2, ELAC2, HMGB1, PSMF1, GLUD1, TAX1BP1, IPO4, ASCC3, YBX1, MSI2, DECR1, HSPA9, SAP18, SNRNP200, RBM15, HGS, SNRPA, SNRPD1, POLR3A, LARP4, MFAP1, RPL8, RPAP3, EAF1, RBM19, RNF10, GRWD1, EBNA1BP2, RTRAF, GTF2H4, DIS3L, KCTD2, FMR1, ZC4H2, ACTR10, CENPI, USP34, ASF1B, PSMA1, LSG1, KPNA1, LACTB, MTIF3, UQCR10, TIPE1, MRPS18A, TRIM11, DCTN4, AMFR, GATAD2A, PGAM5, POLR1E, SRSF7, MRPL34, UHRF1, RSBN1L, MRTO4, GNL3, IFT56, ZSWIM6, MRPL47, SACK1D, MKRN2, SLC4A1AP, LLPH, H1-0, DDX28, SLC25A4, CBX4, XRCC5, PSMB5, RPL24, HNRNPA2B1, RPS27, PIP4K2B, FAM50A, RPL7L1, SELENOH, RPL21, MRPL20, YAF2, TRAF6, RPP30, DDX18, SLIRP, NOP56, ZC3HAV1, UTP11, USP19, UBE2G2, CCDC12, TSR1, EXOSC5, DIABLO, RPL23, H1-4, SEH1L, GTF2F1, TIMM8A, GTF3C4, TSLIG3A, TRAF4, HIP1, RRP8, CPVL, RPS19, PRKAR2A, GNB1, CDCA8, IFT27, NXT1, H1-2, PELO, CCDC9, RBM25, POLR1B, PABPN1, PSMC1, ZC3H14, RFC2, MRM2, RPS27L, PSMC6, ZMAT2, NARS2, DHX40, RLIM, LRRC59, YBX3, PSMD10, TSR2, ADRM1, TSLIG2, DYNLRB1, RPAP2, NKAP, MRPS16, C8orf33, MRPS28, CHRAC1, EIF1AX, DAZAP1, MDK, DDX3X, CHD9, TARBP2, EEF1G, PSMD13, RNF168, SNRPD3, COPA, CHMP2B, HNRNPM, NOB1, RPLP2, MLLT1, EIF4A3, TRMT1L, EIF3K, ZNF22, RPL7A, PARK7, RPS6, SEPTIN7, URGCP, SMC2, NUP42, DKC1, HEATR1, HERC4, EIF3M, VAPA, CDC16, CHD1, VPS36, NSUN5, NAT10, HLTF, AIMP2, EPB41, H1-3, SARS2, TAF15, CCT5, POLR1G, HDAC1, CSNK2A2, DNTTIP2, CBX2, KNOP1, ELP1, ACBD6, CUL1, MEX3B, HNRNPF, KLHDC4, CDKN2AIP, NTPCR, DCTN2, YPEL5, PRDX6, KBTBD7, RPL26, SSRP1, CDC7, RARS1, WDR36, SRSF1, CENPV, WDR75, PSMB2, MBD3, GKAP1, SLC25A6, MRPS18B, NDUFAB1, UBXN7, PSMA7, LSM2, CCDC6, UBE2L3, COPS7B, MRPS5, PRCC, PPM1G, NHP2, C1QBP, COPZ1, IWS1, PPP6R1, PRRC2C, CENPK, UPF1, SPTAN1, UBQLN1, MRPS7, HOXB9, RPL13A, TOP1, ZCCHC9, SRSF6, RPL27A, RFWD3, PGK1, MTHFSD, CSNK1E, ERCC1, OTUB1, RSBN1, RBM17, OBSL1, PSMC5, HSD17B10, MRPL13, CDC42, NUP133, UBE2S, DTX3L, WRNIP1, EIF5, RPS24, RNF31, PSMD12, POP4, FUS, GART, CLNS1A, MRPL33, MRGBP, IFT20, MATR3, FSAF1, LTV1, POLE2, MACROH2A1, PPP1CA, PUF60, DNAJA3, EEF2, ZNF24, REPS1, TMEM33, UBE2D3, TAB1, GADD45GIP1, DDX49, PAWR, PHF5A, RPP38, NAA40, PSMA5, EIF3G, CDC26, BAG2, ANAPC7, PTBP2, MAP7D1, ZCCHC17, MRPL10, SHQ1, AFG2A, TRIP4, RANBP1, PDAP1, ZNF207, U2AF2, FHIP2B, IMP3, CCDC137, PSMD1, DCD, SUPT6H, CUL2, POLDIP3, PKM, SDCBP, ACTB, CTR9, STRAP, NFS1, LRPPRC, SRSF8, RNF181, MYL6B, MRPL42, UCHL1, IQGAP1, ABT1, RNF216, PCBP2, ZNRF2, GRN, PARN, CDC123, XRCC1, EXOSC4, COPS7A, RBMS1, MAEA, AEBP2, YTHDF3, TMEM259, HNRNPDL, SLBP, DDX27, RPL38, TRUB2, TUBB4B, IKBIP, BAG6, FEN1, HNRNPUL1, ZNHIT3, NUDT21, CALR, MRM1, PPIH, OTUD5, PELP1, KPNA4, AAMP, SNF8, GLYR1, DNAJB2, FKBP1A, MCM2, TPM1, TRMT10C, DCTN6, RPS12, PDE12, LSM14A, OTUD3, PSMD7, CAPRIN1, SERF2, UBE3C, RIOK1, FTSJ1, TRIM32, SYF2, UBE2N, KLF16, EIF4A1, TCAF1, POLR1C, ENY2, CAPN15, BRCC3, SPATA2, PARP2, PRC1, THUMPD1, ZNF346, CFI, RBM4B, MCM3, PTBP1, PLRG1, DCAF10, TRAF2, PES1, RPL13, BAIAP2L1, LTF, KLHDC10, RSL1D1, MRPL11, CDK2AP1, ILF2, TBL1XR1, RBIS, PRMT1, PNPT1, PHB2, KLHDC3, CUL9, RPA2, NIPSNAP2, EPRS1, RPA3, PPAN, RNF138, SNU13, EPS15, PSMC3, KCTD17, XPNPEP3, SLX4IP, RBM4, REXO4, RPS15, CDK7, DNAJC19, DHRS7B, SRP68, ZC3H15, MRPS6, RBCK1, CDC40, SMARCD1, WTAP, RNF41, MRPL16, STAM, DHX30, MYSM1, SLC25A13, SFPQ, PPP2R2A, PIP4K2C, DAP3, MAGOHB, ZNF768, MTMR4, CHFR, LDHB, SLX9, MINDY3, TOM1L2, HELLS, PRR3, BCLAF1, NCBP1, PPIL1, RPS17, MCAT, LSM1, AFF4, TUBA1B, AIDA, NDUFS5, PRPF40A, HDAC2, ISCA2, SMC4, PPP2CB, EIF2A, MSN, BUB3, C1D, HNRNPC, WDR48, KPNA2, GANAB, DNAJA2, ELOC, CALCOCO2, NCBP3, ZCCHC10, RRP9, NUP37, RBBP4, TARDBP, TUBA1C, UBE2A, RRP1, CANX, DPY30, CALM1, ZNF593, ELL, SNX9, LSM3, CD2BP2, TXN, NMT2, WDR6, ZCRB1, PSMD4, ACACA, EZR, ZC3H11A, DCTPP1, TAF9B, OLA1, CACHD1, UGT8, ALYREF, PPP2CA, ATXN2L, HMGB3, MRM3, RBMX2, LDHA, MRPS21, TIPRL, NSMCE2, ZFAND5, ALKBH5, ESF1, POP1, DDX46, WDR26, ELOB, MRPL39, CCDC86, RPL12, RPL14, UBAP1, PPP6C, NEURL4, UBA1, PSMD14, AFG2B, H2BC10, DYNC2I2, NUDT5, FBXW11, ECI2, CHID1, RPS7, POLR2B, MCM5, TRAP1, RBBP6, NOLC1, FBXW8, CHLSN, CDC42EP1, MRPL2, TECR, NOP9, HADHA, TCOF1, TRIM41, PPP1CC, MRPL15, IQCB1, KRT71, TRIM26, GTF3C5, RANBP9, MRPS35, IK, PDIA6, ZNF629, SIAH1, PBDC1, POLR2L, PCCB, EMG1, GATAD1, SNRPE, LONRF2, NUSAP1, PURB, MRPL9, CWC15, SNRNP40, HEXIM1, PTRH1, RRP15, USP24, NOP53, GTF2H5, NUB1, ACTR1A, LTN1, PSMA2, HNRNPL, ZCCHC3, RBM14, EPB41L2, RPS16, HECTD1, HSPA5, MYH9, YWHAG, NT5DC2, RPL11, RBM10, CYC1, KRT9, PKN2, NPLOC4, USP4, MRPL4, MARK2, SRRM1, NSD2, USP16, RPS26, NDUFA8, NCBP2, RTF1, STOML2, MRPS12, CLK2, NUMB, ABCD3, ATXN3, RPSA, RABEP1, RIOK2, PLD3, PFDN6, THAP11, RNF114, ILF3, PPA1, NXN, UTP15, EEF1E1, IGF2BP1, OAT, KRT14, ACTR1B, MYL6, VPS37A, DNAH6, EEF1A2, SF3A3, VDAC2, RAD18, TIMM13, FIZ1, VDAC1, EIF3L, MEAF6, EDF1, PFDN2, RCHY1, NOPCHAP1, CDK2, ATP5MK, MYO6, EIF2S2, SF3B2, NFX1, AHCY, APTX, SF3B1, PATZ1, PUS7, EXOSC3, AHCYL1, PRKCI, SPOUT1, TXNL4A, INIP, STIP1, PSPC1, GTPBP10, NDUFS3, NAP1L1, COIL, FASN, PATL1, LSM12, SMARCA5, SSB, RCN2, LSM6, GEMIN5, PSMB7, ELOF1, PAIP1, ERAL1, SSBP1, HDLBP, RBX1, ADAMTS1, MANF, NEDD8, STAU2, CBX3, HERC1, EXD2, WDR33, SMU1, H2BC26, MRPL18, SLC25A5, KPNB1, SND1, CSE1L, MRPL50, YTHDF1, RACK1, SLIT2, VCP, CCT7, TIMM44, WDR3, SEPTIN11, APEX1, UTP4, CRKL, GPKOW, CUL3, PTPN13, HNRNPA1, CWC25, RRBP1, ZC3H8, PHF10, DDX41, RAB15, CPSF1, ERI1, PINX1, ACTN4, EIF4E2, ZFR, SRSF4, EXOC1, LARP4B, ABRAXAS1, ZNF512B, PHGDH, RRP36, USP15, HSP90AB1, UTRN, FXR1, TAF8, CSNK1A1, HOXB6, NOL11, DCAF7, GAR1, SHOC2, CHMP4B, RBM41, TRIP12, VDAC3, DHRS2, AK5, RBM7, CCT6A, ALDOA, MTA2, ARRB2, PPIA, ASCC2, USP47, WDR82, UTP14A, GEMIN8, USP25, RPL22, QKI, CFL1, MRPL45, USP13, SRSF3, SAP30BP, SPRTN, MRPL44, BTF3, TXLNA, USP48, ADRA2C, CUEDC1, TSLIG3B, ABCF2, ZNF512, MRPL41, UBE2I, IRS4, GAPDH, AP3B1, VPS4A, TIMELESS, NUCLEOLIN, RCL1, CPSF3, HUWE1, RFC5, DDX6, CTNND1, KLHL22, MDC1, COA5, MTA3, MRPL53, LSM8, DDX39B, NBR1, TRIM25, TRMT61A, SCO2, RNF220, CFAP20, UBOX5, WDR74, ZNF668, ISY1, SMARCC1, SEPTIN9, PRPS1, STEEP1, BMI1, EXOSC6, MRE11, LIN28B, PPIB, ERCC2, UBL4A, NTHL1, POP7, UIMC1, CIAO1, PRKACA, ELAVL1, PIP4K2A, CHMP1A, TRIM5, PHB1, ATP5F1C, ITCH, BSG, ZRANB2, HACD3, TBC1D10B, HTRA2, DTWD2, NUP107, GTF2I, GEMIN2, UQCRH, USP10, SPTY2D1, MRPL21, ZZEF1, RPL3, SF3B3, PRDX3, DDX5, MRPL3, NR4A3, NOL12, ZNF326, PNN, PYCR1, EMD, PRMT5, SNRPB2, UTP23, YWHAQ, ELOA, ARL14EP, TOMM20, RPL23A, BCAS2, PRKDC, NOA1, ATP5MF, THOC5, MARS1, MRPS27, CSDE1, IFT22, EIF3J, PHF6, DCUN1D1, NUFIP2, ORC6, C11orf98, STUB1, SHCBP1, MIF, RPL5, EIF3E, ZIC2, CHERP, EEF1B2, HMMR, PA2G4, TRMT112, CCDC8, PSMC4, EIF2D, MORF4L2, ARHGAP19, C19orf53, CBX8, LYRM4, SUPT16H, RPS25, TRIM3, COPS5, CLASRP, PRPF8, RNF14, LEO1, PRPF31, SPATS2, ANAPC16, CHCHD1, NSUN4, DDA1, TRIR, MRPS22, EWSR1, MYCBP2, COPS4, POLR3F, LETM1, IGF2BP2, PSMD6, ACTN1, RPUSD4, LIG3, METAP2, TBL3, HCFC1, EIF3C, THOC6, DDX47, POLR2A, SRP14, MAPK1, RAD23B, CNBP, RAE1, SLC25A1, SPATS2L, BABAM2, R3HCC1, ARCN1, KRR1, RALA, ANAPC10, PSMB3, RSL24D1, DYNLL1, ERCC3, IDE, RPL34, MCRIP1, ATAD3B, SRPK1, MELK, EXOSC1, IPO7, RPS3A, YTHDC2, RPS14, DPM1, UCHL5, MARCHF5, MRPS31, DHX9, PCBP1, DNAJC9, DHX29, SERBP1, EXOSC9, SEPTIN2, WBP11, BTF3L4, AP2A1, HSD17B12, IQGAP2, ATAD3A, G3BP1, PSMD8, GAPVD1, MRPL55, RWDD4, NUP85, MCM6, CDK11B, MAZ, SRM, SURF2, NOC4L, GPX4, MCM7, NDUFB4, CPSF2, CDC73, THOC2, SF3B4, ERLIN2, PFN1, TRIM28, CCNT1, SPIN1, SRPRB, DNAJA1, EXOC4, TRPT1, BAP1, HECTD3, GEMIN4, CSNK2A1, RMND5A, MKLN1, RPS20, RNF123, RPA1, HNRNPA3, IGF2BP3, NOL6, CCT6B, CAD, UBTD1, ZNF281, RPL19, PDIA5, ACOT9, TPM3, APPL1, SRP72, KHNYN, CSTB, USP11, SETD3, MLLT3, MKI67, RPL22L1, MCCC2, KPNA3, AFF1, USP39, MRPS34, RPL15, LSM7, THOC1, HERC3, TRUB1, EIF2B5, POLR2E, PYM1, RPP25L, EPB41L5, COPG1, ZNF706, NOP16, SLC25A10, SKP1, NGRN, MPHOSPH10, FBXO45, MPHOSPH6, PHC2, RTCB, DHX15, RBFA, MEPCE, EXOC3, SERPINC1, CIRBP, WDR83, MAP3K7, PPIE, PPP1R10, SRPK2, ARHGEF2, YME1L1, NAA10, CUL7, DCTN3, HSPA14, GTPBP4, THOC3, MRPS11, EIF2B4, RPL10A, PSMA4, IARS1, RPL35, RPL37A, FAR1, SRSF5, MAPK3, HMGA1, DDX1, P4HA1, SHARPIN, UBE3A, RNPS1, ASCC1, RPL36, FAM76A, RUVBL2, C19orf47, PSIP1, MRPL40, CDC20, ATP5F1B, PGAM1, TSR3, NSUN2, MMS19, MYH10, ZUP1, MCM4, BUD23, RPS18, WDR11, SKIC8, ANAPC4, POLR2F, MRPL37, YTHDF2, CCT8, PPIL3, PAICS, LSM14B, UFD1, DDRGK1, SRP19, PRDX4, FEM1B, SNRNP70, USP37, AGK, NOP10, CYLD, YWHAE, CAPZA1, PABPC1, MAPRE2, PGRMC1, GATAD2B, RPL27, MTMR14, SRSF10, EXOSC7, BABAM1, RAN, PPIL4, RTCA, RPUSD3, UNC119B, RPS11, TUBG1, YWHAH, COXFA4, TRMT6, EXOSC8, EIF3I, CACYBP, ESS2, CGGBP1, MRPS23, USP14, SNX18, EXOSC10, IMPACT, NGDN, CENPQ, GRSF1, UTP3, SRP54, HNRNPR, PLS3, GYS1, ANAPC1, DARS1, KARS1, MDH2, CLTC, SEPTIN10, ELP2, DCAF8, USP32, RBBP7, CBX6, EIF2B3, MAD2L1, FARSB, HNRNPU, MRPL24, OTUD6B, HNRNPK, TUBB, CEP170, RPP21, ECT2, PPP4C, DHX57, TPP1, CDC5L, FOXC1, TOM1, API5, UBE2E1, GTPBP6, MRPL43, MRPS26, RO60, PSMB1, MRPL22, MRPS14, NCDN, IMPDH2, CHAF1B, TCP1, ARIH1, SMARCE1, FBLL1, CALU, VPS25, PAK1IP1, AURKAIP1, EXOSC2, RPLP1, CUL5, TNFAIP3, EPB41L3, YY1, H2AC21, PTCD3, RCC1, LARS1, RIOX2, TPX2, HTATSF1, DIMT1, RPS9, SMAD3, RPN1, AGTPBP1, RPL30, PIP5K1A, ISOC2, MED10, PRDX1, JMJD6, POLR1F, SEC13, MRPL30, RNF187, HMGB2, RPS3, SRRM2, SET, MRPS2, ZNF598, EIF1, GOLGA2, PRPF4, TFIP11, CKB, NVL, TOE1, P4HB, AP3D1, TBL2, ZNRD2, QARS1, CIAO2B, CCDC59, POLR2H, PRPSAP2, G3BP2, CCDC97, CCDC134, PPP6R3, CKMT1B, RPL32, ALB, MRPS25, HSPA4, EIF2B1, RAB11FIP2, MRPL19, TOX4, EIF3H, THRAP3, C1orf174, FUBP3, UBE2D2, GPATCH4, HSP90B1, GTF2B, TXLNG, OTUB2, CRIPT, AP2B1, MRFAP1, TRIM27, CDK5RAP3, DCTN1, MRPL46, EIF3B, TFB1M, SNRPC, MAP4, C1orf35, NUDCD1, SRSF9, PCGF3, EIF4G1, ASF1A, UBR5, RAD50, NOP14, MRPS10, MRPS9, AP3M1, PPP1R12A, CCDC124, U2SURP, UPF3B, EIF5A, PQBP1, RPL39, FBL, BRD2, BRAP, MRPL32, GPI, PRKAR1A, HEATR3, DEK, MRPL17, PRADC1, RRP12, NUP98, WDR43, PDCD2L, MRPS18C, SART3, MAGOH, MTHFD1, CDK9, SYNCRIP, COPS3, TBC1D15, PDIA3, HSPA8, FKBP3, DCAF13, HNRNPH1, POLR3D, DDX52, METAP1, SIRT1, KCTD5, PRPF3, AP3S2, HNRNPA0, AP2M1, CENPU, EIF6, BAIAP2, MID1, RPP25, CCDC50, MARCKSL1, FANCB, RNF5, TCF25, AIMP1, RNF166, MTPAP, PCGF2, COPS6, CUL4B, BUD31, XRN2, ARIH2, SIN3A, PSMC2, GID8, EXOG, ATP5PO, POLR1D, TCEANC2, MRPL58, MRRF, GNL2, NME2, PC, FGFR4, PCGF5, CCDC102B, AIFM1, MED4, COPG2, EIF5B, TUBB6, MRPL54, NIFK, CSNK2B, MRPL49, ELL2, CDC23, MRPL12, TRA2A, CINP, ANAPC5, BTBD10, NOL7, MAP7, MRPL38, SNRPD2, TBP, YBEY, SLC25A11, SOD1, UBR2, SEPTIN6, CNP, HBS1L, MESD, SF3B5, CCDC47, PCGF1, PYCR2, KRT2, COPB1, NACA, SRPRA, MRPS33, DNAJB11, PPP1CB, POLR2G, CCT2, AAR2, PUS1, KRT5, RPF2, TRAFD1, DDX50, RPL36A, RYBP, RALY, PNO1, TOLLIP, NKTR, BIRC2, ABCF1, RPL26L1, PTGES3, PARP1, RRS1, EPS15L1, RPP40, UBAC1, GPS1, NONO, GUCD1, BRIX1, RAB3GAP2, CCAR2, RBM28, DAXX, CHTOP, NUFIP1, FAF2, CCT4, HDGFL2, KBTBD6, RPL4, RNF34, FRG1, LANCL2, ENO1, SART1, KPNA6, FTL, RPS5, BCCIP, HOXA5, KIF2A, CS, H1-10, VIM, GTF2H3, MED15, CTCF, ARF4, MAP7D3, TRA2B, SQSTM1, SGF29, DDX17, MPG, CEP55, SNW1, LARP1, PRKRA, UBE2O, MAP1B, DCAF1, NXF1, HSP90AA1, NF2, FAU, ATP5F1D, WDR18, MRPL27, POLR1A, NPM1, RUVBL1, SURF6, SLK, ANKRD52, PIN4, CNOT9, SEPTIN8, ZFAND6, KRI1, DNAJC11, NIP7, PLCL2, MCCC1, EIF2AK2, LSM4, FAM133B, POLR1H, ZRANB1, THOC7, SMN2, NDEL1, LARP7, RPLP0, AP3S1, NUP155, KRT10, DDX54, USP9X, MED20, SNRPF, MRPL1, PCGF6, RPL17, MCTS1, MTHFD2, COPS2, PRDX2, STRBP, SLC25A3, CORO1C, ANKRD28, ANP32A, RP9, FANCL, CCT3, RFC4, SF3B6, DUT, ABHD10, RMP24, METTL13, GTF2H1, TACO1, LENG1, OTUD7B, ANGEL2, LRPAP1, MRPS24, RBM3, MRPL28, MTA1, RPS29, LSM5, RPL28, MRPL35, YARS1, XIAP, CAPZB, ACLY, COPB2, TSSC4, MTDH, ATP1A1, YWHAZ, POLR2C, SUB1, CWC27, BCKDK, DDX56, BCOR, RBM42, ABRAXAS2, ARMC8, MRPS17, NMNAT1, ZNHIT6, NPM3, COPS8, RANBP10, RNF126, RBMX, EIF3D, TSG101, APOBEC3C, DGCR8, SLU7, SRP9, TCERG1, RPS23, PCMT1, RPL7, MAIP1, TMA16, LYAR, RPS8, MYCBP, ZNF689, NUP43, NDUFS7, SDF2L1, IPO5, MRPL23, ZC3H18, CDC27, MECP2, NAF1, KCMF1, RING1, RBM8A, PSMB4, DDOST, CCNK, TUFM, FTSJ3, SF3A1, MID2, EIF2S3, XRCC6, PAF1, RRP1B, RPL36AL, TFAM, CHCHD3, PTMA, DCUN1D3, KIN, TRMT2A, PHAX, WDR77, NOP2, MORF4L1, YWHAB, SNRPA1, GIGYF2, DUSP11, HMGN1, PLAA, GTPBP8, ACIN1, POLR2K, PNISR, FIBP, CA2, TDP2, UBTF, ANKRD13A, PSMA6, PRRC2A, PRPF19, METTL15, DNAJC8, DNAJB6, ZNF48, ACTL6A, CXXC1, RPL10, RPS21, RRN3, TLN1, CKAP4, RPL18A, GPN1, ADNP, RPL35A, RABEP2, RFC3, TXNL1, ISG20L2, CENPM, PSMD3, DDX21, NKRF, RPS4X, RPS13, DDX20, WRAP53, RPL6, RFC1, KEAP1, EIF3A, PWP1, DDB1, EFTUD2, METTL16, MAGED4B, RAB3GAP1, RPS27A, EIF4E, HDAC6, USP5, MRPL48, FCF1, CHD4, HPRT1, DRG1, CWC22, RPL31, ZNF787, STAM2, GTF2E1, CETN2
